Paper: PMC5590911
Gene lists read by software from the paper's tables and supplementary files (Rummagene). Names were converted to human gene symbols, whatever the organism studied; row order is not kept.

Column: pone.0184308.s002.docx-0-CLIC_protein
Caption: sequences. The list of sequences with their accession number is available as supporting information (**S1 Table**)  The list of CLIC homologs sequences used with their accession number from Genebank.(DOCX)  Click here for additional data file
Genes (6): CLIC3, CLIC4, CLIC1, CLIC5, CLIC6, CLIC2
